Paper: PMC8321226
Gene lists read by software from the paper's tables and supplementary files (Rummagene). Names were converted to human gene symbols, whatever the organism studied; row order is not kept.

Column: pone.0254036.s004.xlsx-String_Clustering-Unnamed_11
Caption: also belong to the pathways previously described (Fig 8B, Table 2 and S1 and **S2**)  Pathway analysis in DED.The DED rabbit transcriptome was analyzed by String to identify clusters and then subjected to Reactome analysis.(XLSX)  Click here for additional data file
Genes (234): BCL2A1, TSPAN8, DUOXA2, VSIG4, CENPE, MPEG1, H2BC9, FCGBP, MYO1F, GATM, PIK3CG, SIGLEC1, SLC36A2, GPR65, GMFG, FMO3, SLC13A2, FANCD2, NCAPG, MELK, SNCA, NDC80, SLC1A1, C3AR1, CD68, CCNA2, CD4, PIPOX, MMP12, RGS1, PLAAT2, H3C11, SLC12A1, FCER1A, CD48, CKAP2L, IL36G, CD74, KCNJ16, PDE1C, CXCR4, SKA1, AZGP1, CDKN3, TLR10, RPL36AL, TTK, CD36, RPS14, CUBN, FXYD2, CD53, C1GALT1, SPIB, PBK, NCAPG2, ARRDC4, CLEC4D, UBD, AIF1, AURKA, ACTC1, KIF2C, IL18RAP, SERPINA3, ABCC2, LAPTM5, CCL2, UGT2A1, ADH6, TNC, FCRLA, NUSAP1, KIF20A, BIRC3, BTK, MMP1, BUB1, CDK1, APOBEC1, MKI67, CKAP2, CXCL10, H3-4, LGMN, CENPF, ARG1, SLC13A3, PPBP, PRR11, MAD2L1, DIAPH3, CD3D, PTPRC, IGSF6, CLEC5A, H1-1, CD3G, LRP2, MFGE8, IL2RG, SHCBP1, C3, SLC5A1, CD79B, ALAS2, CCRL2, FYB1, HLA-DPA1, RPP38, CLEC7A, RACGAP1, CLTRN, C1QC, CLEC4A, NEIL3, BUB1B, FPR2, SLC5A2, GYPA, CXCL8, TOP2A, CLEC4E, A1CF, KCNJ15, CXCR6, LY86, ECT2, LY96, KNL1, UCP2, MASTL, CYP24A1, NOX1, LRRC19, HLA-DRA, ABCA6, RRM2, SLAMF6, CKS2, AOAH, CXCL11, CSF3R, FSCN1, OCIAD2, DPEP1, CCR1, CA12, CD22, DNASE1L3, CD44, HAVCR1, MS4A1, MIOX, MMP3, KYNU, SLC13A1, EVI2A, PLA2G7, RNASE6, ITLN2, SLC7A13, CTSS, CA1, ITGB2, NUF2, C2, CCR8, ACSM3, SLC15A2, DEFB1, SERPINB2, DSG3, H3C6, SLC5A12, S100A9, ACOD1, CALB1, SLC30A8, CD40LG, HAO2, FGB, MCHR1, PDE1B, SGO1, ITGA4, H3C13, TFEC, ACMSD, PDZK1, GALNT11, UMOD, C1orf162, CTSC, HLA-DMA, PILRA, ARHGAP15, SLC26A4, CYSLTR1, CTDSP2, ITGAM, EPSTI1, EVI2B, ARHGAP11A, SLC22A6, CD14, CCNB2, SLC25A4, KIF11, IDO1, ORM1, DOCK2, CXCL13, GNG2, SLC3A1, S100A12, IL1A, TPX2, SLC7A7, S100A8, PECAM1, PLAT, SLC17A1, ABCB11, ASPM, HSD17B13, C1QA, KRT16, VWF, MSR1, CYBB, CDC20, SLC16A9, FABP1

Column: pone.0254036.s004.xlsx-Cl3-Unnamed_14
Genes (10): FXYD2, UMOD, SLC26A4, SLC12A1, SLC17A1, SLC5A2, SLC5A1, HSD17B13, SLC15A2, SLC25A4

Column: pone.0254036.s004.xlsx-Cl5-Unnamed_14
Genes (5): PLAAT2, PLA2G7, ADH6, UGT2A1, MIOX

Column: pone.0254036.s004.xlsx-Cl7-Submitted_entities_found
Genes (5): PIPOX, ALAS2, DEFB1, SNCA, GATM

Column: pone.0254036.s003.xlsx-A-Rabbit_Oryctolagus_cuniculus_gene_expression_microarray_data_sorted_according_to_FC_and_p-value_Transcriptome_Analysis_Console_for_cluster_analysis_of_rabbit
Caption: 1.6%, as well as other smaller gene clusters that were downregulated (S1 Table and **S1 Dataset**)  Gene expression in human and rabbit DED.Gene expression data from rabbits with DED obtained by microarray analysis and RT- PCR) and from humans as reported in the literature (referenced in the text).(XLSX)  Click here for additional data file
Genes (719): ZWILCH, TMPRSS11A, TMEM156, SLC17A1, CXCR5, HLA-DMB, ALAS2, NCAPD2, PARP2, LGALS9, GYPA, ADGRF4, GCNT4, C1GALT1, EAF2, SLC22A24, STK17B, POLE2, MMRN1, PTPN22, PSMA2, BRCA1, ITGAL, PLAAT1, CXCR6, ENPEP, DUOXA2, CENPF, ORM1, TPST2, TMPRSS11E, CXCL13, UGT2B17, DOCK5, TAP1, SLC2A3, MME, IFIH1, TLR4, CCDC138, GPR65, PLA2G4D, SNX10, SLC13A3, FKBP5, HEMGN, FBN1, SLC22A8, SLC43A2, MUC4, ETS1, DPP4, CD68, GCH1, BBOX1, VSIG4, CCNE2, IL1B, DLGAP5, MCM6, TINAG, CTDSP2, ECM1, ZNF467, HLA-DRA, CD74, CD48, CD3G, PRSS35, TSPAN8, TMPRSS4, GPR19, PI15, RIPOR1, ADCY7, ACE2, CORO1A, GRN, DPYS, NCAPG, FMO3, TPI1, ADAM17, KRT20, SGO2, CKS2, LTB, NCAPH, LY96, BMAL1, S100A12, ZNF660, CKAP5, PRC1, PCK2, CAPN6, IL15, ARPC1B, SLC16A7, TTK, LDHA, HPSE, MMD, DNASE1L3, P3H2, CD96, RIGI, TYROBP, FCGR3A, C2, CTSK, SLC7A7, ADGRF5, SKA1, VCL, DSG3, UAP1, CD36, CLEC12A, RHOH, PTPRO, AURKB, PLAAT2, MUC21, ACOD1, SMC2, BZW2, CLU, APOBEC1, CHI3L1, OTULINL, TXK, CCNA2, DOCK10, ITGA6, MKI67, SLAMF1, HNF4A, SLC9A2, FAM78A, SLC34A1, GJB6, SYK, CD79B, ITGA4, FOS, NPY2R, CD84, B3GNT5, CASP3, MCUB, PDE3B, AADAT, SLAMF7, SLC1A4, LMOD2, LCP1, ITLN2, FCMR, CDC20, HSPA4L, GMFG, CD180, VCAM1, GPR82, PRCP, SLC47A2, C3, NUDT12, KIF20B, SERPINB9, EPHA1, PKHD1, CD37, GLIPR1, PDE1C, HLA-DRB1, IRF1, CTSS, B2M, SKA3, ICOS, SELL, C1QC, GPD2, PRKCB, PNP, TFEC, CA1, GGH, CYSLTR1, SLC12A1, CSF3R, SDCBP2, LCK, PTH1R, SLC5A2, PTGR1, SPAG5, ARHGAP24, ALDH8A1, TRAK2, SLC13A1, CLDN2, CCL7, CTH, CALB1, RPL37A, PSRC1, TREM1, HPD, AIFM1, IFIT5, AGR3, SLC16A9, GRM6, CAPZA1, KIFC1, TNFSF10, CXCR4, PITX3, CENPU, SLC13A2, ALOX5AP, SERPINA3, AGXT2, SCN2A, ECT2, ITM2A, FXYD5, LEF1, PILRA, TRIL, XPNPEP2, TOX, LRRN1, SLC22A6, TMPRSS11F, ATP8A1, CKAP2L, MCM4, ANKRD37, LAP3, GPR183, SQOR, CLDN8, FH, NDC80, UBD, KMO, PACC1, HELLS, PBK, SMC4, KRT16, KIF18A, CD38, GPX3, MGAT4A, ALPL, C5AR1, MZB1, POLE, WARS1, CCDC18, CDK1, GPR33, GNG2, CA2, CP, IQGAP3, TMEM178A, DCDC2, ZNF710, FGFBP1, TNFAIP6, GSTA2, RAD51, MCHR1, ERICH4, SAMSN1, RGS1, IGSF6, FAM111A, AIF1, KYNU, MSRA, ATP6V1A, CLEC4E, HLA-DMA, ACTC1, MYO1F, MAN2A1, HMGCS2, SLC16A4, CTHRC1, BNC1, HMMR, TLR1, C1S, H2BC21, LPCAT2, TLR10, SLC5A12, PLAT, DIO1, RNF144B, MSR1, HSPA12A, BLMH, LGALS7, SUGCT, PECAM1, MMP3, KNTC1, CSF3, APOE, EXOSC8, BIRC3, LACTB, BCL2L14, RNASE6, CENPN, CYSTM1, KCNA3, PFKFB3, PPBP, CNDP2, GGT1, BMP10, CATSPERT, ABITRAM, CLRN3, BCL2A1, CCDC88A, VCAN, SLC30A8, KIF15, POLR2D, VSNL1, ITGB2, STAB2, PCNA, C4A, FCRLA, PTBP3, SAMD9, MELK, GDPD1, CTSC, TUBB2B, PSMB8, CXCL8, MFGE8, SIGLEC1, AICDA, SLC35A1, CA12, C1QA, UCN3, HGD, PLSCR1, CD86, TTYH3, HMGB2, CEP76, ASPM, MCM10, KIF11, QTMAN, GLIPR2, ARPC3, SMAP2, MMP12, IL18RAP, RAC2, FBXO5, BUB1, IL33, SLAMF6, MS4A1, MDK, HLA-DQA1, FPR2, CCNB2, PLAC8, TMEM45B, HPGDS, CYTIP, PRMT8, CLTRN, KIF23, SLC60A1, KRT6A, RGS10, SGO1, MILR1, C5AR2, CDC6, ANKS4B, MUC12, ABCC2, LYZ, NUSAP1, FAAH, SPINK4, TIMP1, DEFB1, CD244, FCER1A, ADGRG2, SCIMP, CLEC4A, DAO, IGF1, GK, FAS, NUF2, THOC7, GTSE1, CFL1, KCNJ15, KLHL6, SH3BGRL2, FYB1, TMEM126B, PRR11, EPSTI1, ERAP1, VWA2, PRIMPOL, RPS14, SHCBP1, TMSB15A, NPEPPS, CCDC54, NSUN4, WFDC2, HRH4, SLC5A1, SLC15A2, TSPAN6, ESCO2, HAVCR1, C3AR1, PSAT1, CLEC4D, COXFA4, KIF4A, CD247, MYCT1, GJB2, EVI2A, UGT2A1, HIF1A, IL20RB, NDRG1, KATNAL2, CPN1, RUMY1, HSPB1, ATP8B4, GIMAP8, GALNT11, N4BP2L2, ARRDC4, CD53, S100A9, TOP2A, CKAP2, DEPDC1, UMOD, FXYD2, COXFA4L2, ELMO1, CDKN3, CDH5, MX1, STAT1, PLK1, PKIB, CLDN1, GALNT3, IRGM, STIL, CYRIB, ARHGAP30, CD4, MPP1, TRIM5, GPR18, AMMECR1, CDCA2, CRYZ, RPL36AL, ELP2, SPTSSA, GZMK, DPEP1, DOCK2, TNFSF11, SLC39A8, FFAR2, UTS2B, BMAL2, S100A8, IL18BP, PLA2G7, CRY1, RPL22L1, FANCD2, KRT23, LTA4H, KNL1, CXCL10, CCR8, IFIT1B, BTK, LY86, TNC, LBR, PSME2, FGB, PCK1, INPP4B, SERPINB2, CHI3L2, TENT5C, CCR1, IRS4, RACGAP1, HAO2, CLEC5A, SLC26A4, GINS1, HSD17B13, NNT, CLEC7A, KIF20A, ABRACL, VASH2, DPP10, NOS2, PLS1, BAZ1A, ARG1, NR1H3, CASP10, ACMSD, CYSLTR2, FCGBP, INTS8, GATM, AZGP1, SAMD9L, SLC1A1, CENPE, AOAH, OAS2, CXCL1, ROBO2, NCAPG2, SLC4A7, BRIP1, SLC7A8, HLA-A, ANKRD1, TPX2, CPLX2, SLC22A25, HPRT1, UBE2T, DMBT1, DDT, PTPRC, ARHGAP11A, A1CF, TSPAN15, CCL2, C1QB, TLR5, IL10RA, HLA-DOA, ITGB6, ANLN, CXCL11, C1R, LGMN, CTSB, CD2, NOX4, DIAPH3, SNCA, FABP1, CYBB, RGS2, MIS18BP1, IL10RB, LUM, CD44, UBE4B, ACTR3, EVI2B, CXCL6, LRP2, CD40LG, SULT1C4, PIGF, EDNRB, LCP2, ARHGAP15, NOX1, PGK1, PENK, UFM1, CAPG, CLSPN, DGAT2, ABCA1, TPP1, CTSV, SPC25, MMP13, ABCA6, TRDN, OR5B12, PIK3CG, CD3D, KNG1, RPP38, NEDD9, BAK1, LOC102723407, MPEG1, IDO1, IL1A, APOB, PIPOX, CBR1, ITGAM, DDIAS, AURKA, KCNJ16, P4HA1, SLC27A6, SLC3A1, LRRC19, SLC36A2, UCP2, MMP1, CTPS1, ACSM3, JAK2, BUB1B, PDZK1, ABCB11, ACSS3, RPSA2, LAPTM5, VWA3B, PRG4, LPXN, CXCR2, RAD18, FMNL1, PGLYRP1, PARPBP, AKR1B1, GCLC, STEAP4, IFI44L, E4F1, CPVL, CHORDC1, TMEM229B, FMO5, ATP6V0D2, KIF2C, NDUFA5, IL36G, INMT, ST8SIA4, SKA2, MEF2C, MAD2L1, LIPA, KRT4, CDK18, MASTL, NEIL3, CCL5, DTL, CXCR1, TMEM252, ACTR6, RRM1, VWF, CD28, SLC7A13, E2F8, IBSP, IFI44, ROPN1L, NCKAP1L, CD14, DOCK11, JPT1, SAMHD1, CUBN, CCNB1, PARP14, CD22, OCIAD2, PSMB9, BPGM, ATP6V1G3, BGN, CD226, CCRL2

Column: pone.0254036.s003.xlsx-A-Unnamed_6
Genes (557): ROBO2, UMOD, CCR1, MCM4, PCK1, DPP4, MUC21, MYCT1, ANLN, HSPA12A, SLC17A1, CCL5, SNCA, OAS2, SCN2A, MCHR1, TENT5C, CD3D, KATNAL2, LAP3, DCDC2, SLC43A2, TSPAN15, KCNJ16, CD2, ARHGAP30, C3AR1, IGF1, GLIPR2, MUC12, CA12, BGN, CXCR4, HAVCR1, CASP10, RUMY1, HEMGN, PLAAT1, ALOX5AP, CD28, MSR1, HPD, MAD2L1, C1QA, IBSP, CHORDC1, BRCA1, CSF3R, GALNT11, C4A, ACTR3, UGT2B17, KIF20B, MELK, SLC1A4, CYSLTR1, LRRC19, C3, NOS2, HPGDS, CCRL2, MX1, LY96, MMRN1, CXCR2, GLIPR1, NPEPPS, ANKRD37, CPVL, TLR10, RPL22L1, STAB2, FBXO5, BNC1, LOC102723407, NCKAP1L, TMPRSS4, PIK3CG, CYTIP, TNC, PRR11, POLR2D, CD37, FBN1, KMO, PLAT, NUF2, SAMHD1, KIF20A, IFIT1B, VCAM1, EAF2, CXCR6, UGT2A1, CD84, SGO1, KNG1, ATP6V1A, TYROBP, ATP6V1G3, HGD, PLA2G7, FMO5, C1R, SH3BGRL2, ICOS, CD86, SLC12A1, EPSTI1, MFGE8, EVI2A, IL10RA, FYB1, ADGRF4, AIF1, GJB2, DDT, WARS1, ACMSD, FCGBP, BMAL1, NEDD9, FMNL1, CD40LG, RGS10, LMOD2, ADGRF5, A1CF, KIF4A, DUOXA2, SLC34A1, HLA-A, SLC5A1, RPL36AL, PTGR1, CLEC5A, MME, ITGAM, TMPRSS11E, PARPBP, TNFAIP6, ITLN2, IFIH1, LCP2, FAS, CLEC4D, GPR33, KNL1, SLC36A2, FXYD2, CA1, MKI67, EDNRB, CSF3, NCAPG2, ST8SIA4, SPC25, VCAN, CTHRC1, PGK1, PKHD1, SLC7A13, C2, SKA3, ITM2A, CKS2, APOB, CCL7, OR5B12, CCDC18, HRH4, SLC39A8, TMPRSS11F, NCAPD2, INPP4B, FGFBP1, S100A9, ESCO2, C1GALT1, EVI2B, IL20RB, GTSE1, HLA-DQA1, FKBP5, PLA2G4D, IFI44L, SYK, PTPN22, SERPINB9, SIGLEC1, CD36, PTPRC, MUC4, RGS1, VCL, HSPB1, SLC1A1, ATP8A1, TFEC, ZNF660, NOX1, PRG4, VWF, HLA-DOA, KRT4, PENK, E4F1, NR1H3, CTSC, KIF2C, MIS18BP1, CXCL6, SERPINB2, CKAP2L, OCIAD2, CCNB1, SLC60A1, ELMO1, POLE2, IL18RAP, TMPRSS11A, DOCK2, DIAPH3, IL10RB, CENPE, TINAG, HLA-DMA, PPBP, DLGAP5, CHI3L1, GPR82, SLC13A2, UTS2B, CCR8, CD14, CD180, MPEG1, ENPEP, IRF1, FMO3, SLC13A3, NCAPH, RHOH, TMEM156, ZWILCH, CAPG, AZGP1, BUB1B, GZMK, AGR3, KRT20, ARPC3, IL33, CCNE2, CCNA2, TOX, NDRG1, CD48, PNP, CA2, DPEP1, NCAPG, CCNB2, ARHGAP24, CTDSP2, MYO1F, MEF2C, SLC35A1, RGS2, ACSM3, ABRACL, GNG2, SLC5A2, CRY1, ORM1, HLA-DRB1, LEF1, GINS1, PSAT1, WFDC2, IL1A, ITGA4, CTH, HAO2, ECM1, GGH, CXCL13, KCNJ15, ZNF710, BUB1, SLAMF1, KIF18A, PBK, ARHGAP15, LGALS9, AICDA, SQOR, DOCK10, RPL37A, ADGRG2, SPTSSA, DSG3, C1S, DEPDC1, XPNPEP2, CD244, MASTL, SUGCT, CDCA2, PDZK1, FXYD5, RPSA2, TMEM45B, B3GNT5, DNASE1L3, TMEM178A, CD226, RAC2, UBE2T, PKIB, CD74, SLC5A12, LAPTM5, BTK, S100A12, TMEM126B, C5AR1, PRKCB, EXOSC8, GATM, ATP8B4, GSTA2, BPGM, C1QC, CKAP2, ZNF467, PSMB8, KRT23, NUSAP1, BCL2A1, IFIT5, IL18BP, IRGM, PRC1, FABP1, ARHGAP11A, SLC15A2, JAK2, CDC20, CXCR1, BIRC3, CLDN2, HLA-DRA, PRIMPOL, TRIM5, SLC3A1, SLC2A3, SLC30A8, SMC2, NEIL3, CBR1, PTBP3, NUDT12, TLR1, SLC22A8, UBD, PLS1, CYBB, CFL1, MPP1, PARP14, PDE1C, SLC26A4, LTA4H, GPR183, NOX4, ACOD1, GIMAP8, SKA1, GPR65, TTK, NDC80, SLC13A1, CLEC7A, PRSS35, SLAMF7, GPR19, TMEM229B, LRRN1, CENPU, ITGB2, CLEC4E, SKA2, PI15, PIPOX, HMGB2, CALB1, RPP38, SLC16A4, MILR1, CYSLTR2, MMP3, VSNL1, PRCP, SMAP2, TLR4, PLAAT2, VWA3B, SLAMF6, CLSPN, CTSS, TPST2, GDPD1, CENPF, CUBN, FCER1A, SNX10, CXCL11, FOS, PFKFB3, APOBEC1, SHCBP1, MMD, TRDN, GPX3, CD38, PSMB9, AOAH, CASP3, NPY2R, ATP6V0D2, GCNT4, SAMD9L, PECAM1, SLC22A6, IRS4, PTPRO, IGSF6, SERPINA3, ERICH4, SLC22A25, CHI3L2, SLC47A2, RIGI, RACGAP1, CCL2, CD53, HSD17B13, FCGR3A, ABCB11, CD79B, MZB1, HLA-DMB, CD22, HMGCS2, PILRA, HELLS, RNASE6, DPP10, KRT6A, GYPA, SDCBP2, SLC16A9, SAMD9, ABCA6, LPXN, SPINK4, CXCL8, IDO1, TIMP1, FPR2, TREM1, ASPM, ABCC2, CLTRN, TSPAN8, UCP2, GPR18, LY86, MDK, ITGAL, TAP1, CORO1A, CDK1, OTULINL, LGMN, ARG1, CDC6, IL15, DDIAS, DOCK11, TOP2A, AURKA, MS4A1, RRM1, BAZ1A, LRP2, CXCR5, JPT1, CXCL10, FCMR, VSIG4, DPYS, DEFB1, CD3G, ANKS4B, CD68, VASH2, CD44, RPS14, CDH5, KRT16, PLAC8, TPX2, CTPS1, MMP12, KIF11, ARRDC4, P4HA1, ECT2, MMP1, HMMR, CDKN3, PLSCR1, CYRIB, IL36G, GCH1, CD4, LGALS7, N4BP2L2, BMAL2, SLC22A24, TNFSF10, ALAS2, PCNA, FGB, ROPN1L, BRIP1, KYNU, CRYZ, FANCD2, S100A8, CD96, CLEC4A, SLC7A7, GMFG, CAPZA1, GJB6, SMC4, ACE2, CENPN, FCRLA, CTSK, TMEM252, ANKRD1, E2F8, ACTC1

Column: pone.0254036.s003.xlsx-A-Unnamed_12
Genes (272): CLEC4A, TLR10, SLAMF6, CD74, PDZK1, MASTL, CCL2, RACGAP1, CXCR6, ARG1, CLTRN, SERPINB9, KIF2C, S100A12, CYSLTR1, CXCL13, CKAP2, KYNU, CLEC5A, SUGCT, TMPRSS11F, SLC13A3, ACMSD, FGFBP1, HLA-DRA, TOP2A, FMNL1, SLC12A1, FYB1, PIK3CG, CKS2, CD44, SLC30A8, TTK, IL36G, MELK, SLC5A2, HAO2, CD3D, A1CF, SLC3A1, CXCR2, KRT16, CD48, HPD, PLAAT2, UBD, CDKN3, MYO1F, RNASE6, NUSAP1, MMP12, CD53, EPSTI1, C1QC, SIGLEC1, CD79B, ABCC2, FCER1A, SLC22A6, CA1, ARHGAP15, AIF1, SNCA, SHCBP1, SLC13A1, TMPRSS11E, EVI2B, GPX3, SERPINB2, PENK, BUB1, CTHRC1, CLEC4D, ZNF660, IL18RAP, RGS2, CENPF, VSIG4, GNG2, CENPE, CLEC7A, DEFB1, IL20RB, MILR1, WARS1, ACTC1, IL1A, SLC5A1, LAPTM5, SLC17A1, CD4, PKIB, SLC36A2, CD68, MMP3, IGSF6, CTDSP2, CD96, CA12, CXCR4, DPEP1, PRG4, SLC13A2, PTPRC, C1QA, AGR3, PBK, CDC20, PLSCR1, ITLN2, ITGA4, TMEM126B, KNL1, ST8SIA4, CHI3L2, ALAS2, CSF3R, KIF11, CCNB2, RPS14, RPP38, CCR8, SLC26A4, GPR65, GATM, GGH, HLA-DRB1, FMO3, IDO1, ECM1, RPL36AL, ASPM, CD22, CCRL2, CXCL10, MS4A1, PDE1C, NOX1, CXCL11, ERICH4, PLAC8, GSTA2, SLC16A9, CXCR1, NDC80, FGB, PECAM1, GYPA, HSD17B13, ITGAM, GMFG, CD40LG, CHI3L1, SGO1, UMOD, SCN2A, ABCA6, TRIM5, UGT2A1, HLA-DMA, PKHD1, DOCK2, ACSM3, UGT2B17, HLA-DMB, APOBEC1, SLC15A2, NCAPG2, BUB1B, CD14, FABP1, GALNT11, SLC7A13, NEIL3, HRH4, MMP1, MCHR1, FANCD2, NCAPG, CD3G, LRRC19, ATP8B4, EVI2A, MUC12, KCNJ16, BCL2A1, CKAP2L, IRGM, NUF2, LRP2, C2, LY96, SLC5A12, C3AR1, FPR2, HLA-DQA1, TRDN, S100A9, CUBN, PIPOX, PRR11, CD36, MKI67, FXYD2, MFGE8, KIF20A, CCNA2, DSG3, ITGB2, TMEM252, ARHGAP11A, DUOXA2, VWF, MAD2L1, ACOD1, UCP2, CXCL8, ORM1, CLEC4E, AOAH, SLC7A7, CALB1, OCIAD2, PLAT, DIAPH3, HAVCR1, CCR1, TPX2, ABCB11, TNC, C1GALT1, LGMN, LY86, MMD, CDK1, CTSC, BMAL2, PPBP, GIMAP8, KCNJ15, TMPRSS11A, TFEC, LOC102723407, SKA1, FCRLA, MPEG1, FCGBP, S100A8, HLA-DOA, RGS1, SERPINA3, ECT2, CTSS, AZGP1, PILRA, GPR18, CCL7, BIRC3, NCKAP1L, C3, CXCL6, BTK, CYBB, TSPAN8, DNASE1L3, SLC1A1, PLA2G7, ARRDC4, MSR1, AURKA, BPGM

Column: pone.0254036.s003.xlsx-A-Unnamed_18
Genes (14): CXCL11, ACOD1, HLA-DQA1, HRH4, CHI3L1, IRGM, ALAS2, MMP12, CXCL6, GYPA, IDO1, S100A8, PRG4, SCN2A

Column: pone.0254036.s003.xlsx-A-Unnamed_24
Genes (576): PADI3, CKM, CREB3L2, ASXL3, PDGFD, ANKDD1B, DDX53, RBMS2, KCNJ13, ADAMTSL1, ISM1, TRHDE, IMPACT, VEGFC, CRISPLD1, SPTBN1, PRKN, ZNF652, B3GALT2, MAGI1, GNAI1, FLOT2, CLPSL1, KRTCAP2, SOD3, EPHX4, UBXN11, DBNDD2, NUPR1, NR1D2, HCRTR2, FABP4, PDGFRL, CRYGC, ZG16B, FBXW4, F8A1, PPP1R35, LIPE, RRAGD, FGFBP1, MTG1, DZIP3, ROPN1, LPL, DXO, LRRC37A, PLEKHB2, MEDAG, ABLIM3, RTL9, PPFIBP2, PKIA, PCDHGA2, NTNG1, PRSS41, TNFRSF21, HUNK, STC1, CLEC3A, ZNF316, KCNS3, RPL18, KIAA1614, TTC36, MYO3A, CBX2, SSPN, KRT8, EXPH5, SCGB2A1, BCL7B, OLFM3, SLC6A6, SYBU, TWIST2, CRACR2A, HOXB13, PRRC1, CEP68, PIGC, GABARAPL1, KCNMB2, GUCY1A2, CDIPT, RARRES2, PGAP1, FXYD3, SCAMP2, GPRC5A, TSPAN12, TMEM116, AP1AR, FAU, SLITRK5, PCDH17, LRRC36, LYPD1, QSOX1, FOXR1, DDR2, FBLN7, TOX3, CIPC, ACSS2, UNC5CL, TGM2, ZBTB24, RPL34, PODN, GRM7, FABP5, OR4F6, SCGB1D1, CYYR1, DTNA, SCD5, PTGFR, FEZ1, PHF21A, CCN2, GLIS2, ALX1, PCDH19, ACYP2, ARSG, ABCB4, ATAT1, TBC1D19, DLC1, GTSF1L, PRKAR2B, PLXDC1, FAR2, CHD6, ALKBH6, DMD, TRIM2, ASB14, ETV1, FBLN5, SRSF1, RASSF8, CFAP43, TMEM117, RBP4, FGF13, MAML2, TYR, LGALSL, ZC2HC1A, STXBP6, ACE, DSEL, AASS, SHMT1, SYTL2, LTF, PDZD2, PRXL2C, MARVELD1, CHRDL1, NETO2, ENHO, TNS2, CAV2, TMEM47, ACTG2, TMEM98, CHST9, SSH1, BICC1, NFIA, CBLN4, MUC5AC, SLC30A1, PIH1D2, PIGO, SLC44A4, HEY1, TMEM205, ARGFX, HSF4, MIA3, ZNF688, TMPRSS11E, TTC39A, NXPH2, PLCXD3, ATP2A3, TSHR, ZNF569, PLSCR4, NFIB, CIART, DGKE, FMO2, KRT25, KLF12, TMPRSS7, STYXL1, GNG11, CAPN9, PCDHA5, REP15, SLC45A3, HS3ST3A1, CCL20, LIFR, SYNGR2, NR1D1, CX3CL1, PPARGC1A, CA10, IFT22, PCDH8, ST3GAL3, NOSTRIN, BCL6, ZMYM4, SLC4A5, RCOR3, CHIC1, SRSF12, ZNF804A, SELENOM, ID3, SUOX, MAP3K13, TEAD2, SLC16A11, REPS2, GID4, NKX3-1, MICOS10, RCAN2, NR3C2, CERS4, DOCK3, FAM161A, CLDN3, PTN, FRAS1, TMED4, NUDT11, CAVIN2, TGFBR3, ADGRG6, CCL21, BCS1L, HAPLN1, KRT33B, EMP2, MANEAL, CRYAB, ARHGEF37, GK2, ZSCAN21, DCT, VAMP2, TASP1, THRB, TBATA, PURG, RAP1GAP2, MIF, HEMK1, PGM5, ACSM1, THAP3, CPE, NAPEPLD, MUC16, ERN2, TMPRSS13, ALDH2, BTBD18, SLC7A3, RUBCN, EIF4ENIF1, HES2, LDLRAD3, RUNX2, DGCR2, OPN5, BDKRB1, WIF1, VKORC1, CA14, RSPO3, OSR1, LIPM, CPQ, LDB2, MARS2, CCL14, KAZALD1, SPINK8, TMEM139, AGMO, ZKSCAN8, IMPA2, ST6GALNAC6, SLC8A3, ARL4A, CYP4B1, PON1, RASGRF1, OSR2, FHL2, ANG, IL36RN, ZBTB6, B9D1, MYH11, PHGDH, IDH3G, USP46, NOX5, HSPB8, AGTR1, PCOLCE2, ZBTB7C, EVA1C, PFKFB1, GPRC5B, OSBPL1A, BCL2, SCGB3A1, EPN2, SCMH1, FER1L6, EDNRA, GRIK1, OLFML3, NTRK2, CGNL1, TENM2, SPRR3, VIPR2, OCM, FAM204A, LRP3, RNF150, ASGR1, SGF29, EXOC7, LSAMP, KCNH5, SCIN, SLC16A6, HTR1B, ETNPPL, MSANTD3, PGA5, RAP1GAP, CRABP1, CTSO, SLC6A4, SPATA3, MFAP5, KLF9, SLC13A4, MCM3AP, OR5W2, SLC5A8, EFHD1, IL1R2, LXN, MAVS, PLA2G10, ZFP57, ELAPOR1, PLCD3, NEFL, CADM2, TMOD2, EYA4, THY1, TAFA2, TBX15, SLC22A23, NAALAD2, KCNMA1, RAB9B, CCL28, GNRHR, APCDD1, PIP5K1B, NDUFA7, BOC, CES1, CHML, SPATA6L, AQP4, MANSC1, MDGA2, F3, FBRS, ELF5, HEPH, C1QTNF2, LYVE1, INSIG1, NR6A1, TRPM1, ZSWIM5, ITGBL1, ADNP2, RBMS3, TMEM160, CTXN3, TRPM3, LNP1, HMGN3, PKP2, LGR5, NRG1, SLIT3, STK32A, SPDEF, P2RY4, TGFB2, KRT18, ACTR1B, MYO5C, PRDM6, GJB3, CBX7, MTARC1, PANX2, FAXDC2, CAMKV, SFRP2, GPS2, SIDT1, A2ML1, TAFA3, ECE1, KRT10, COCH, ARSL, RAB3B, CNTNAP1, FRY, RUNX1T1, PCDH1, ATP13A5, RMDN1, CNOT12, IL1R1, B3GNT7, TESC, ZNF395, SBSPON, LGI1, PLXNA4, CNTFR, FOXP2, PTPN21, CNTN1, SYNPO2, BMP7, MFAP4, HSD17B11, B3GAT3, CITED4, COL4A6, ZEB1, TMEM178B, SGCG, HEY2, NDUFAF2, TCHH, CREB3L4, HDGFL3, SLITRK6, RAMP2, STAC, SLC9B1, ITIH6, ZNF74, ARMCX6, AMOT, SLC29A1, SLC47A1, ECM2, PLPP3, NPPC, LY6G6C, EDN1, DSTYK, PIP, SLC24A5, GPR160, MYRIP, ZNF385D, CCDC102B, ATP13A4, DOK5, KRTDAP, FBXO32, ZBTB4, SERINC5, DOCK7, XRRA1, COG7, CDON, NPR2, LYRM9, PYGO1, RNASE4, FGF9, ARHGAP44, TF, KCNE3, PTPRN2, ZP4, NEXN, ORC6, SELENOK, SDHAF3, SLC27A5, MYB, CLN3, PRLR, FRRS1L, AGBL3, MCFD2, ADAMTS1, GXYLT2, LIPF, ZCWPW1, GPRC5D, DAPL1, PPT1, ARHGEF28, PLCB4, TIMP3, LCN2, FRMD5, HDDC2, USP54, FAM20B, POLI, IZUMO1, FKTN, PROK2, CACHD1, CNPPD1, THRA, THRSP, KCTD15, OLFM4, DKK2, AFF1, PLXNA3, CCDC3, NDUFB11, RGS17, TNNC2, TRIM3, TYRP1, LSS, BMP3, FRZB, SPO11, USP6, NPTXR, TCN1, GPX6, MGAT3, HEPACAM2, AFG2A, TMTC2, RPL12

Column: pone.0254036.s003.xlsx-A-Unnamed_30
Genes (365): STYXL1, PANX2, ACE, ELAPOR1, OPN5, PTPRN2, SYBU, EDNRA, OCM, CYP4B1, GXYLT2, F3, GK2, PURG, CREB3L2, LTF, VIPR2, KLF9, MEDAG, MAVS, ELF5, SLITRK5, SCGB3A1, SCIN, SLC24A5, DCT, TNS2, EMP2, SCGB1D1, KRT18, ZFP57, CAPN9, LSAMP, ADGRG6, TF, KRT8, CNTN1, NOX5, LYVE1, PDGFRL, KCNMB2, GPRC5A, SLC8A3, ACYP2, TMEM47, TMEM116, PLCB4, CRYGC, OLFM4, PLEKHB2, PFKFB1, OR4F6, CCL14, AQP4, HDDC2, LNP1, COCH, GRIK1, MDGA2, ZNF652, MAP3K13, PTGFR, GPR160, BCS1L, SLC4A5, TRPM1, SPTBN1, KRT33B, RASGRF1, EXPH5, USP6, ETV1, STAC, CA14, HSPB8, SYNGR2, MIA3, SLC16A11, PDZD2, ROPN1, PLCD3, MSANTD3, CNTFR, CCL21, BCL2, SGF29, MTARC1, CADM2, KRTDAP, CRISPLD1, CHD6, SCGB2A1, DLC1, USP46, WIF1, EXOC7, HDGFL3, HEY1, B9D1, CCL28, KCNJ13, NR1D1, DGKE, FBRS, CBLN4, ANKDD1B, MTG1, HCRTR2, EPHX4, LGI1, ITIH6, OLFML3, RPL34, GNG11, RNF150, PPT1, GPRC5D, IMPA2, TCN1, GPX6, FBLN5, APCDD1, USP54, PTN, AP1AR, PLCXD3, KCNH5, LXN, SPRR3, STXBP6, LCN2, BDKRB1, DBNDD2, MARS2, CTXN3, KCNS3, CHST9, NAALAD2, MAGI1, ZNF688, PGA5, PCDHA5, CNTNAP1, CCDC102B, NUDT11, CBX7, MANEAL, LRRC37A, FBXO32, FKTN, DMD, RNASE4, PLXDC1, CAMKV, RARRES2, TGFBR3, TMEM160, TMTC2, NAPEPLD, TYRP1, NDUFB11, EDN1, ASB14, LYPD1, RBP4, SDHAF3, SPATA6L, ZMYM4, FAU, FRZB, BOC, ADAMTS1, TYR, CAVIN2, FXYD3, ECE1, STC1, MYH11, DSTYK, DDR2, FOXR1, TTC39A, ANG, FEZ1, ALDH2, TENM2, ARHGEF37, CES1, NEFL, ASXL3, THRA, CHML, OR5W2, ZNF316, KRT25, GABARAPL1, SYNPO2, TRIM3, LIPM, GTSF1L, P2RY4, ID3, MFAP5, RMDN1, PCOLCE2, FGFBP1, CHRDL1, EYA4, ARHGAP44, PKIA, FLOT2, HTR1B, SIDT1, B3GALT2, KAZALD1, NR3C2, SLC5A8, ACTG2, MYO5C, SLC6A6, CAV2, RASSF8, COG7, CIART, PCDHGA2, ACSM1, CEP68, SRSF1, SFRP2, PLXNA4, SLC7A3, ITGBL1, NKX3-1, FAR2, ISM1, GNRHR, BTBD18, EPN2, COL4A6, SBSPON, PGM5, NDUFA7, SELENOM, SLC9B1, FGF13, CPQ, MUC16, ATP13A5, SLIT3, NR1D2, TNNC2, ZBTB6, CPE, PODN, MYRIP, NEXN, DTNA, CFAP43, DOK5, CCN2, PLA2G10, TGM2, ATAT1, NPR2, PIGO, TOX3, PRKAR2B, ZNF385D, CERS4, RPL12, NUPR1, AGMO, ST3GAL3, HEPACAM2, GJB3, TRHDE, AFF1, PKP2, PDGFD, NETO2, SYTL2, PGAP1, HEY2, ZSWIM5, PIH1D2, TMEM178B, OSR1, KLF12, ZG16B, LGR5, CREB3L4, RAMP2, TBX15, HOXB13, GPS2, CLEC3A, IL1R2, BICC1, IL1R1, SPINK8, CLN3, NTRK2, ARL4A, SLC16A6, FMO2, TNFRSF21, FRMD5, CLPSL1, RBMS2, LY6G6C, CRABP1, KRTCAP2, OSBPL1A, PIP, FAM204A, SSPN, PIGC, SCMH1, ETNPPL, FOXP2, DZIP3, RSPO3, TASP1, RAB9B, LPL, CIPC, RAP1GAP, GNAI1, PCDH17, PLSCR4, AGTR1, HMGN3, PLPP3, SPDEF, FABP4, PADI3, CHIC1, RUNX1T1, TSPAN12, RAP1GAP2, ENHO, LDLRAD3, SLC44A4, DGCR2, TMEM205, ALX1, TIMP3, CITED4, KCNE3, RGS17, LIPF, ZCWPW1, TMEM98, SLITRK6, ATP13A4, NDUFAF2, ST6GALNAC6, CYYR1, ORC6, IZUMO1, FRY, CRYAB, TSHR, ARGFX, TCHH

Column: pone.0254036.s003.xlsx-A-Unnamed_36
Genes (198): CFAP43, FAM204A, FRZB, LYPD1, PLEKHB2, CRYAB, PODN, MDGA2, PDGFD, OLFM4, SDHAF3, RNF150, OCM, SYTL2, PLXDC1, SLC9B1, GPRC5D, SCGB3A1, BTBD18, CLPSL1, WIF1, ORC6, AGMO, NUPR1, PFKFB1, PTPRN2, BDKRB1, GPX6, GRIK1, PURG, STAC, CNTFR, RAP1GAP2, SLC5A8, SPRR3, FMO2, LNP1, KCNJ13, SLC24A5, ECE1, CPE, CAVIN2, GPRC5A, RGS17, APCDD1, EXPH5, CYYR1, CCDC102B, TIMP3, FLOT2, PLA2G10, SLITRK5, PLCXD3, OR5W2, ETNPPL, LGR5, PLCD3, TMEM160, STYXL1, ACYP2, CCL21, CES1, HEY1, LPL, DDR2, CTXN3, AQP4, ANKDD1B, CRYGC, GNAI1, EDNRA, KRT8, TMEM116, PADI3, RBP4, ST3GAL3, PIP, TOX3, PANX2, DOK5, COCH, RPL12, FBLN5, CPQ, NKX3-1, SSPN, TRHDE, CCL14, HDGFL3, DTNA, SLC7A3, ALDH2, PIGC, LDLRAD3, FRMD5, CBX7, FABP4, PGAP1, FBXO32, SYNPO2, PDGFRL, ENHO, NR1D1, MUC16, KRT25, ARHGAP44, PLCB4, THRA, LGI1, SIDT1, DCT, CBLN4, SPINK8, TRPM1, SLC4A5, P2RY4, ELAPOR1, HTR1B, ACTG2, GNG11, CIART, HEPACAM2, GXYLT2, TF, CREB3L4, FAR2, TYR, LCN2, SCGB1D1, LTF, TCN1, AP1AR, NEFL, PKP2, KRT18, OPN5, TCHH, STC1, NAPEPLD, PDZD2, KAZALD1, FGF13, KCNH5, ADAMTS1, PRKAR2B, ANG, NUDT11, HCRTR2, KCNMB2, EMP2, DBNDD2, ZG16B, FOXR1, PLSCR4, MYH11, PCOLCE2, USP6, RASGRF1, COG7, TNS2, LSAMP, STXBP6, B3GALT2, KLF12, RARRES2, IZUMO1, TYRP1, SLC8A3, GPR160, RAMP2, RPL34, AGTR1, NAALAD2, PLPP3, IL1R1, SPTBN1, LY6G6C, SCGB2A1, CLEC3A, DLC1, CHRDL1, FGFBP1, RMDN1, HDDC2, OR4F6, EPHX4, ATAT1, ATP13A5, CYP4B1, NOX5, MANEAL, CAPN9, RSPO3, HEY2, ETV1, MTARC1, MYO5C, ATP13A4

Column: pone.0254036.s003.xlsx-A-Unnamed_42
Genes (119): CAPN9, STAC, CPE, STXBP6, WIF1, AQP4, GPRC5A, SIDT1, SLC7A3, FRMD5, ADAMTS1, FLOT2, OPN5, RBP4, SPRR3, FABP4, SDHAF3, HDDC2, KRT8, CYYR1, OCM, LNP1, THRA, PTPRN2, MUC16, NEFL, RAMP2, FBLN5, SLC5A8, CLEC3A, NAALAD2, CNTFR, LY6G6C, LTF, TMEM116, PLXDC1, PGAP1, CRYAB, ELAPOR1, SPINK8, SCGB1D1, FAR2, APCDD1, RASGRF1, PLCB4, CYP4B1, COCH, PFKFB1, SLC9B1, LGI1, SYTL2, PODN, MTARC1, CBLN4, PIP, NKX3-1, PADI3, LSAMP, PLA2G10, ATP13A4, ACTG2, AGTR1, RPL34, ENHO, GRIK1, HTR1B, RSPO3, FRZB, LPL, TCN1, HEY1, SLC4A5, NAPEPLD, BTBD18, CLPSL1, PCOLCE2, OLFM4, STC1, OR5W2, DOK5, PANX2, NR1D1, LCN2, ANG, ORC6, FGFBP1, AGMO, EMP2, GPR160, PLCD3, CCL14, CCL21, B3GALT2, TCHH, KRT18, SCGB2A1, COG7, KCNJ13, CREB3L4, PLPP3, TYRP1, OR4F6, TMEM160, GNG11, KAZALD1, ACYP2, PKP2, ANKDD1B, FBXO32, LYPD1, ALDH2, TF, SLC24A5, HEY2, HEPACAM2, MANEAL, KCNMB2, ATP13A5, DCT

Column: pone.0254036.s003.xlsx-C-Unnamed_1; pone.0254036.s003.xlsx-C-Rabbit; pone.0254036.s003.xlsx-C-Unnamed_21
Genes (12): S100A9, LYZ, S100A8, ENO1, S100A12, LCN2, LCN1, S100A4, LTF, S100A11, ORM1, PIP

Column: pone.0254036.s003.xlsx-D-Unnamed_15
Genes (32): GALNT11, MGAT3, B3GNT5, CD74, CXCL11, CCL20, CXCL9, PDGFD, IL10RA, CX3CL1, CXCR1, CXCL6, CD48, CXCL1, CXCL8, CD44, STAT1, LGALS7, PTN, TGFBR3, HPSE, FGF13, CD2, CCL5, MDK, BMP7, B3GALT5, SLC35A1, CLEC7A, IL1B, TPST2, CXCL10
